Paper: PMC7617265 (part 1 of 2)
Gene lists read by software from the paper's tables and supplementary files (Rummagene). Names were converted to human gene symbols, whatever the organism studied; row order is not kept.

Column: EMS137094-supplement-Supplementary_Tables.xlsx-ST5_-_demo-snp_gene
Genes (20): B3GALT6 MXRA8 DVL1 CPTP SCNN1D ISG15 C1orf159 AURKAIP1 ACAP3 CCNL2 RNF223 MRPL20 UBE2J2 AGRN INTS11 PUSL1 C1QTNF12 TMEM278 SDF4 TAS1R3

Column: EMS137094-supplement-Supplementary_Tables.xlsx-ST5_-_demo-cpg_gene
Genes (8): PERM1 TMEM240 VWA1 HES4 TMEM278 RNF223 C1orf159 SSU72

Column: EMS137094-supplement-Supplementary_Tables.xlsx-ST8_-_demo-snp_gene
Genes (65): MEGF6 PER3 HES2 AJAP1 PLEKHG5 MMEL1 C1orf159 PRKCZ DNAJC11 ARHGEF16 HES5 CHD5 THAP3 TNFRSF25 CAMTA1 NADK CEP104 VAMP3 MORN1 CFAP74 PEX10 UTS2 TP73 PLCH2 PRDM16 LRRC47 CCDC27 PRXL2B SKI RNF207 SMIM1 GPR153 WRAP73 PHF13 ESPN KLHL21 PARK7 TAS1R1 ATAD3A ACTRT2 AGRN RNF223 C1orf174 TNFRSF14 ICMT TMEM278 GNB1 SSU72 NOL9 NPHP4 CALML6 TNFRSF9 TMEM240 TPRG1L RPL22 RER1 VWA1 FAAP20 TTC34 SLC45A1 KCNAB2 PANK4 ACOT7 DFFB ERRFI1

Column: EMS137094-supplement-Supplementary_Tables.xlsx-ST8_-_demo-cpg_gene
Genes (87): TNFRSF9 DFFB GPR153 LRRC47 PRXL2B THAP3 CFAP74 PLEKHG5 PER3 CHD5 RPL22 NAA60 RNF207 MBD2 AK8 ACOT7 PANK4 KCNAB2 MET ERRFI1 DNAJC11 UTS2 GNA12 ICMT PLCH2 ZNF653 PERM1 RASA3 CEP104 TTC34 ARHGEF16 RTKN2 ZFAND4 VAMP3 RNF223 SSU72 HES4 HES5 TNFRSF14 TMEM240 TLR2 NPHP4 PARK7 SLC45A1 RPL11 SHF TMEM278 MIXL1 SKI HES2 NADK FAAP20 AP2A2 PRKCZ C1orf174 TAS1R1 TMEM52 CCDC27 ACTRT2 HSPA1A MEGF6 PEX10 VWA1 GNB1 ROMO1 COIL KLHL21 WRAP73 CALML6 FCRLA ESPN IRX4 AJAP1 TPRG1L NOL9 CAMTA1 C1orf159 SMIM1 PLRG1 PRDM16 MMEL1 MBD4 MORN1 TP73 TNFRSF25 JPH4 PTPRN2

Column: EMS137094-supplement-Supplementary_Tables.xlsx-ST9_-_demo-snp_gene
Genes (90): MMEL1 PLCH2 CEP104 PRDM16 TMEM201 RNF207 CIROZ CTNNBIP1 CA6 CAMTA1 CENPS-CORT EXOSC10 NOL9 CHD5 MEGF6 VAMP3 KIAA2013 DFFB TTC34 NMNAT1 UTS2 TPRG1L DRAXIN SLC45A1 LRRC47 RERE MORN1 MTOR ICMT CALML6 CASZ1 FBXO2 NPPB PRKCZ HES2 SMIM1 SPSB1 SRM PER3 ENO1 CFAP74 SLC2A7 SLC2A5 WRAP73 PEX10 SLC25A33 ACOT7 FBXO44 ARHGEF16 CLSTN1 UBIAD1 THAP3 CLCN6 KCNAB2 GNB1 ESPN C1orf174 KIF1B C1orf159 MIIP PRXL2B NPPA MTHFR RPL22 KLHL21 RNF223 NPHP4 AJAP1 UBE4B TNFRSF9 H6PD TNFRSF1B PLEKHG5 DHRS3 TP73 TNFRSF8 DISP3 PANK4 SKI AGTRAP VPS13D MAD2L2 PEX14 DNAJC11 SSU72 RER1 ACTRT2 PIK3CD ERRFI1 NADK

Column: EMS137094-supplement-Supplementary_Tables.xlsx-ST9_-_demo-cpg_gene
Genes (136): FCRLA VPS13D GNB1 C1orf167 PARK7 PRXL2B UBE4B C1orf159 HES5 ERRFI1 TNFRSF14 NOL9 CA6 ESPN ARF1 MIXL1 SKI ICMT PLEKHG5 GPR153 JPH4 NPPA TNFRSF1B RERE HSPA1A SHF H6PD MMEL1 PANK4 FBXO2 MEOX1 WRAP73 AP2A2 SLC25A33 TMEM52 PEX14 TMEM201 LZIC RASA3 SPSB1 CFAP74 CORT DFFB RUNX1 MIIP TNFRSF25 NADK ENO1 SLC2A5 TMEM240 PIK3CD SMIM1 NPPB TPRG1L COIL IRX4 ROMO1 TP73 MEGF6 MET TTC34 CASZ1 PER3 MBD4 PEX10 KLHL21 PLRG1 ACOT7 MTOR HES2 ARHGEF16 ZFAND4 UTS2 CALML6 CEP104 CAMTA1 H1-2 NPHP4 PTPRN2 FBXO44 CLCN6 SLC45A1 AGTRAP SSU72 VAMP3 C1orf174 RNF223 CCDC27 DHRS3 VENTX CIROZ UBIAD1 VWA1 TMEM278 DRAXIN MTHFR TLR2 TNFRSF9 MFN2 RTKN2 LRRC47 FAAP20 TAS1R1 PRDM16 PRKCZ ACTRT2 RPL11 KCNAB2 SLC2A7 DNAJC11 PERM1 ZNF653 SRM CHD5 CTNNBIP1 MBD2 SQOR MAD2L2 GNA12 AJAP1 NAA60 NMNAT1 THAP3 TNFRSF8 EXOSC10 RNF207 RBP7 KIF1B PLOD1 RPL22 MORN1 DISP3 PLCH2 KIAA2013 AK8 CLSTN1

Column: EMS137094-supplement-Supplementary_Tables.xlsx-ST10-snp_gene
Genes (1422): WDR4 BTLA MEIOC ARTN KYNU DENND10 GRPEL2 CITED4 CYBRD1 LRP1 RPS13 ZNF641 CRY2 PMEL HPS4 DCAF4 ITGAD MT2A PACSIN3 SOAT1 METTL23 C3orf22 EBPL USP10 EPSTI1 ATP8B4 FCRLA CCDC40 CTNNB1 SNX20 HPSE2 GATD3 H1-0 SNAPC4 KLKB1 EPHX2 SAYSD1 PPEF2 NTAQ1 DHRS4L2 AKTIP KANSL1 ACP3 ATOSB DDTL INTS4 PHRF1 LPCAT2 ARHGEF25 KRTCAP3 SGMS2 ALDH1L2 FOXR1 ARHGAP39 MRPL18 PAFAH1B2 SCN9A PTPRN2 HEATR6 ATF6 RSRP1 RHCE HNRNPA1L2 RPS9 EVA1C S100A12 SPMIP3 CD8B C11orf21 GAD1 SH3YL1 PSMB1 OR2L13 TRMT112 FDX1 CABLES2 CEP15 POMZP3 ZNF234 TMC6 PIGM TBCB RANGAP1 CASKIN1 CTSH ZNF586 ASGR2 ANKRD11 XYLT1 RCBTB1 PPAN PLEKHA7 GRK5 TOMM34 ZBTB1 MIIP TBCD ZFAND2A EHD4 FN3KRP MTFR1 LDHC ARG1 TTC24 H4C8 HLA-C TMEM231 RIPK1 SRPRB RECQL4 CPED1 CAPRIN2 LMNB2 ZNF605 ORMDL3 CXCL6 PI16 CLCA2 SFRP4 CERS3 LINS1 PBRM1 CHN1 HYAL3 HSH2D OCEL1 GATA4 DCXR NFE2L3 MICAL2 ZDHHC24 GSDMA ARRDC4 HNRNPH1 FBXL5 STOX1 CLCN6 TMPRSS9 GPX7 SMAP1 CIZ1 GATM INSIG1 ART3 ZNF805 ZNF627 SLC38A6 ATP5MJ TPST2 VWA5B2 ZNF83 PTCRA FOXJ2 CNN2 LAMC1 UBE2L3 MYL12A TREML2 PRMT2 TIAL1 SLC66A2 ZNF17 SRXN1 BRI3 MFGE8 RPRD2 PSMG1 TRAF1 MKNK1 JUP PLA2G4C IFI27L2 CRHR1 LYZ SFTPB C6orf62 NCF2 RUFY1 MEF2B DDX5 ATF7IP2 RAB40B AHI1 DPF3 RGS17 DNTTIP1 CHURC1-FNTB BICRAL GPLD1 MMP2 IQGAP2 FCGR2A GSTT2B ALKBH4 MTIF2 ACYP2 SPNS3 PIAS3 CD300C TXNDC2 SDK1 CAPN12 ANKRD36B HLA-DRB5 CLDN4 HABP4 PPP3CA TMX4 PDS5B MRPL54 SNX15 TXNL4B VPS41 HEBP1 TACSTD2 CLEC4D ENPP4 RP9 PTPA FHIP2B WDSUB1 SNX29 ZNF831 LILRB2 SLC22A4 RTKN2 ZNF543 ATP6V1E2 NCAPG2 PMS1 SLC22A15 EPN3 GLI4 BCAS4 WIPI2 MRPL43 GLI1 DHRS7 SMIM45 CYTH1 GCNT2 PRKCB ANAPC5 WDR48 GAB4 MAPT TTLL13 MS4A6A CHI3L2 NSMCE1 CDK5RAP2 KIAA2013 COPB1 FBXW8 FAM89A ZKSCAN7 NPBWR2 SLC12A4 DNAJC12 ZNF92 HKDC1 NAT8 SPTBN5 RIBC2 TAMM41 PRORP HAL PGM5 MT1E POLR2C MMP14 IFITM3 KLHL10 GNLY RNF39 CBS GALK2 BLM FREM3 LILRA3 CD244 ZNF385C UBASH3A FAM114A1 CHADL RASA3 ITGAV HMGN1 ASAP3 GNAT2 ADGRE2 TANGO6 AIMP1 RALGPS1 FCHO2 PIGX TTC28 HAPSTR1 ZNF547 SLC35F2 BLOC1S1 TBX6 COPS3 FIBP EPS8L2 SLC26A1 CGNL1 CSRNP2 PDXP DNAAF3 FLYWCH2 SRGAP2C RAB15 TBC1D7 TTC23 ZNF383 TAB2 EXPH5 SLC44A4 POLR2K CORO1C SPINK8 TSFM YJEFN3 SLC9D1 MICOS10-NBL1 CD36 ERICH1 SLC28A2 GNA12 NSF NR1H2 CTCF DGKQ CDH2 JKAMP ACACB CNOT2 GPR180 GGA3 CRIM1 PMM2 RAB38 ACOT4 SERHL2 KRABD5 ACTG1 MGRN1 ZNF780B FAM120B TBC1D3G C4BPA GGA2 CHCHD2 RPL13 ANKIB1 PLCH2 SLC27A6 MINK1 UVSSA GPR137B NUDT18 TESPA1 TPM1 MTHFR KDM4B USP4 RSPH3 ASRGL1 CCR3 NCAPD2 CCM2 EYA3 SFTPA2 SPATC1L DOK2 PPM1E LY75-CD302 GDF15 ERP27 P2RX1 EMC4 CASP8 KLHDC7B OAS1 SPATA20 EIF4G1 HSD17B12 LAMA5 PPFIBP2 DRG2 UBR7 SUPT3H KIAA1191 USP48 PURB ACCSL HEPACAM AGAP3 CAV2 ARHGEF28 MAPK1 AKR1C1 SNURF C1QL3 ARHGAP24 SURF1 THNSL2 CHFR BAIAP2L1 CHEK1 SMIM19 DHFR BRD7 ATG16L2 SULF2 DAD1 SKAP2 MAN1B1 ZFP14 DNASE2 RRAD PTDSS2 TECPR2 JADE2 ABCC6 IFITM2 GNAI3 GATAD2A ATXN1 MPP3 TMEM175 IRF5 SOCS5 PPAT NKX2-2 RIMS3 CAST MCL1 VASP OMA1 SLC10A4 THEM6 TK2 TGIF1 KIAA0319 A4GALT EXT2 AKR1C2 ACAD8 MPG CPEB4 PNPO INPP5E CAVIN3 SH3BGR CLN6 NAB2 C1orf115 NOTCH4 CMTM7 TMEM176B OSBPL5 HMGCL BARD1 CAPN5 PFKL NOD2 OSGIN1 VSTM1 CLRN2 ZNF8 ADSS1 PCNT NEURL4 AMFR PKD2 HLA-F ZC2HC1A XPNPEP1 RINT1 MON1B C3AR1 GAK RPEL1 SNRNP25 ANXA5 KDM2B DNAH7 SLC7A7 BRK1 FHL3 YBEY SLC41A3 HLA-G RBMS2 TYSND1 PAPSS1 USP20 CPQ LRSAM1 ZNF184 NF1 VSIG10 EIF5A2 PSMD5 CMC1 TNFRSF9 ZNF266 ZNF347 LNX2 TAP2 FCRL3 TCF25 SETD9 SMUG1 CHRAC1 CALHM3 CLEC4C DNAJC27 OSTF1 KLHL23 ZNF250 MZF1 RAB3B IMMP2L ICE2 ARV1 GIMAP5 RABEP1 ABR AMPD3 KIAA1328 ANXA6 SIRPB2 COX19 PELO SHTN1 NLRC3 NAA38 HSPA5 OLIG1 MUC4 CFAP20 TAGLN VENTX CLHC1 TMEM41B ITIH4 TFPT LBH RPS6KA2 ZBED4 CISD1 MAP7D1 SSC4D AMDHD1 CXCL3 KIF13B ENTPD5 LRRC47 NRG1 RILPL2 HEATR3 CTRC TIE1 CRISPLD2 SYNGR1 SPEF1 SNRNP27 RSRC1 NDUFA12 SLC43A1 PISD UROC1 HLA-DPA1 WRAP73 CDC42EP1 STK36 TOMM40L ZKSCAN4 UPK3B NSFL1C RFFL C14orf93 TNPO3 TBC1D9B CDC16 RPS18 TGM1 DLG4 PPM1F CEND1 ATP1B1 ABCC4 SLC25A29 ZNF251 BMAL1 LTA PROK2 CD300LD RPS21 GPRC5C SPMIP2 WWOX ZNF273 PAM FPR1 LST1 MYO1D HIF1AN TIRAP DENND2A RRP12 KIF15 C2orf15 ARRDC2 RHOQ CIPC NMNAT3 ABHD16A ANKLE1 CD4 RABGEF1 CCL22 CLEC3B CD5 ENC1 SLC23A3 FCGBP ERBB3 ATP9A NTPCR IP6K1 ZHX2 IL16 COG5 LPP SIGLEC7 ABT1 PHF21A DUSP3 NRXN2 IQCE MRPL21 MOB3B TREML4 CHPT1 FCGR2B KIF24 KCNN4 ZNF541 GSTA1 SMARCB1 PPIL3 HOXA3 UNC45A TNFRSF8 PKIA PEX6 RPAP3 NELL2 DR1 KIAA0040 FKBP9 NT5DC4 HOXB7 DLGAP2 KIF1B HMBOX1 IGF1R SLC24A4 OR10AD1 RBMXL1 LILRB4 EEFSEC GOLM1 B3GLCT SCOC CFAP95 LGALS2 FAM167A C7orf25 BIN2 TCP11L1 PI4KA HAUS6 RPS27A CCDC32 ROPN1L DNAJC8 THOP1 COL5A2 DIP2B PRELID3A KLHL36 IL32 CAT FLVCR1 C2CD4D COMMD7 CNPY4 SLC16A8 TTC39B AFAP1 FDFT1 RNGTT SMCO4 CIB4 CCDC137 SNX19 EPHA4 WDR81 RNPEP KASH5 SLC37A1 RPL3 ABO C8orf58 TRIB3 QSOX1 POLR3K BTNL9 ITLN1 SLC22A16 PSD4 PLEKHB2 OCA2 TFRC TRIM27 LDLRAP1 ZNRF2 COLGALT2 GARNL3 GJD3 SSR1 CDC42BPA ORAI2 ANPEP LYNX1 SCUBE2 SINHCAF CPNE2 DYDC1 PPM1G KPNA5 FHDC1 UQCC1 IL21R LIN54 TOP1MT PRMT6 SIK1 ZNF205 STK32C TRIM8 CHURC1 SYNM YEATS2 TMEM45B TNXB SLC36A4 ENTPD1 PSMB5 JAKMIP3 CDCA2 HSD11B2 TMEM266 SRD5A1 MED12L PLEK PSMC4 KMT2B FCN1 PLPP3 SPIB ROBO3 LCLAT1 MPZL1 TMEM80 EIF4E3 QTGAL MYO19 CPT1A PF4V1 CCR2 MIF FTCD SNIP1 POC1B ALDH7A1 EFCC1 VAMP8 CIAPIN1 HRAS IL17RA SLC9B1 TGFBI AJUBA ENGASE GRAMD4 SLFN12 DDT CCT6A TMEM51 FGFRL1 PPT1 F2R NBL1 WLS FAM162A MTA1 CRLS1 PMF1 UBE2M GRHPR SFT2D1 HLA-DOB RAN CELF4 AKIP1 FAM50B RINL CSPG5 JAKMIP2 ZNF30 MYH7B TRMT61B HDDC3 ZFP41 USP53 GPR161 TACC3 WNT4 BRWD1 FLYWCH1 MDC1 CTSC CD200R1 HLA-A FCAR CRYGN FIS1 ERAP1 ITGB2 MFSD6 SHISAL2A LTAP1 BPHL SDHC APOA5 CABYR TES C5 RNASE4 ZCWPW1 SCLT1 KRT72 NEK5 CARD19 RETREG2 HAUS2 ATN1 AGBL1 SPMAP1 HLA-DPB1 ALDH3A1 PITPNM2 NAGK CCL27 ASL TSKU ZBTB46 MGMT FEZ1 XRRA1 ERVK3-1 GRID2IP DNA2 EDC4 BIN1 P2RX3 TBX1 SCAMP5 SMPD3 ZNF559-ZNF177 LGALS8 ABL2 TSPAN10 DUS3L MICB HMHB1 GLB1L MACROD1 DKK2 RSBN1 ST6GALNAC4 ADK TANC1 OSTM1 IFT88 CCDC175 GPSM1 CNOT1 TEX15 HLA-DQA1 CFAP410 HNF1A CDH23 MOGAT2 TSC22D2 ZNF565 CHSY1 AMZ1 TMEM252 CDHR5 IQCJ-SCHIP1 MATN3 TERF2IP TCF20 DNAJB6 ANXA4 WDR75 MRPS10 S100A10 PPIE STX2 RPS25 ADCY9 RPS5 TOMM22 TNFRSF11A ZNF148 MS4A14 ACAD9 G2E3 KLHL25 GSTM3 COL27A1 FCRL4 RDH5 DGCR8 GLYR1 BCS1L TMEM44 TP53INP2 RIC8B ALDH3B1 SARS2 DPH3 TIAM2 GP6 AP3B1 TRIM40 ZKSCAN3 HTATIP2 TCFL5 OBSCN CCS HELZ2 TSBP1 OR4D1 ABCC5 GTF2F2 SFTPA1 PCBP1 C19orf53 SF3A3 CLNS1A TCP11L2 RPS29 CAMTA2 DAGLB FLCN MT3 ZNF365 COL9A3 SLC35F5 LRRC24 UBE3B LUC7L KIAA0513 NSL1 RPN1 ZBTB32 ANKRD33 CHN2 IL18RAP CCDC167 CEP104 PLAAT3 ACOT6 WDR86 EGLN2 MGST3 ZNF587B RARRES1 ZNF517 COL3A1 CRYZ CD160 METRNL BET1L NIPAL1 GGT7 TRAPPC10 ELOB STOML1 SLC7A8 TBKBP1 NUCB2 FCER2 POLR2J TNK2 KY MOCS2 SIRT3 DOCK7 LIPA GALNT1 IRF2BPL TNFRSF10C LIG1 NEMP1 HOXB1 HLA-B MARCO RAP1GAP MADD IMP3 APOD COG1 MAP4 FARSA SMARCE1 PRR7 METTL13 NPRL3 EFNA3 SIL1 MGST2 IL17RC CDK15 FANCD2 ATF1 STEAP3 NFKBIL1 MSH3 MZT2A LIAS RNASET2 YIPF5 WDR11 FLVCR2 GSTT4 YEATS4 CHI3L1 ALOX5AP ATP6V1D NAP1L4 SPNS1 SLC41A1 PRIMPOL RAPGEF6 DIP2A HSPA1A SYS1 LRRC23 LEPR TRAF2 SIGLEC16 MBP CXCL16 CERK ROPN1B FAM177A1 AKAP13 SIRAL2 NUPR2 ZP3 LIAT1 MTPAP ALKAL2 BZW1 TJP2 INF2 FYCO1 CMBL NCF4 UBE2D1 CDC7 TMEM9 RPL28 TRAIP GASK1B NUDT15 YJU2 VCL KPNA1 LBX2 SLC38A3 CD96 CLSTN3 GTF2H5 ZNF274 RRBP1 ODF2L WNT8B DDX23 EMC8 PPIA EMILIN2 JHY MTRF1L SVIL CCDC15 RDH13 UGT2B7 SREK1 PSMB8 USP16 RRP7A H2BC5 LEPROT GSTM5 STOX2 CLEC12B FBLN5 ABAT ANK3 PAQR6 NLRP2 PSMD2 IRAK1BP1 CDCA4 GXYLT2 RAB5A ACTR3 CARF NECTIN2 PPIG CRIPT SLC35E4 TTLL6 FHL2 NDST1 MT1X GAA CUL1 SERPINB6 IER5 PWP1 CD55 SPECC1 REEP1 TSPAN3 MAD2L1BP VWF APMAP UQCC3 NME2 DPY19L1 SLC9A4 ZNF121 AGA ITGAM MSRA CTDP1 BTN3A2 SPTB CARS2 GSTM4 ANKRA2 CENPH DHRS9 POGLUT1 FKBP1A RANBP1 NIP7 TP73 SERPINA1 DMAC2L WDR18 TMEM190 NT5C2 ACCS NEK9 CORIN KSR1 FUCA1 CDH3 ZNF429 USP6 MIA2 CRLF1 DHRS12 MEPE IFNGR2 MERTK PRKRIP1 DDX11 SHPK NAXD POMC HLA-DQB1 ME3 PDE6G DEMA1 PGGHG PPM1N IL33R SDS MUC6 SBK1 TREM1 AVIL COL5A3 ATMIN MDGA1 CRELD1 LNPEP ERO1A ZNF322 PLPP6 VNN1 HDHD3 PARL RAPGEF1 YWHAH XBP1 NT5E COMTD1 SERP1 MTCH1 SORCS2 MED16 FHIT FAM43A F2RL1 SERPINF1 TP53I13 FAM163A GDPGP1 OPRM1 WARS1 MED29 TIPE3 FANK1 POR BBS2 BTNL2 ARMC9 AEN ZNF738 FAM228B IL36R POLA2 SPR CIAO3 IDO1 FRAT2 CHLSN CCDC88A SOS1 ZNF527 PSMA6 SNRPE KLRC1 NINL PRKCZ DDX19A OCLN CYP4V2 TMEM39A ZNF146 FBN2 PGLYRP1 SLC67A1 H2BC18 TMEM97 FAS TOB2 ZNF606 NSUN4 ADORA3 CENPM TNN FAAP100 ARL17A GPT2 ABHD10 VWDE OLFM4 GIN1 SLC25A37 TM6SF2 CD151 TRIM31 PFKP SEC31A HMGXB4 ZNF169 CLEC12A DUSP6 SLC45A4 ARHGEF3 PPFIA4 PAX1 AXIN2 HPCAL4 USP36 CNTNAP2 CNTD1 MTCH2 TXN2 RUBCNL DEGS1 MIDEAS GATD1 CAPG SRC BCAT1 UPP2 OR7D4 PEAR1 DNAJB5 SNX16 DNAAF1 LAMC2 ZFP90 ZNF552 ZNF426 TTC39C KLRG1 CDC42SE1 TRMO TRPM6 WIPF1 STAT3 ARSA MXRA7 TMEM245 SAXO2 CARD8 MTERF4 UHRF1 SNX1 CYREN RYBP TUBD1 GMEB2 SH2D6 ENSA SDCBP2 CLYBL SLC40A1 SYTL2 ANKRD40 OR51V1 IRAG1 HIP1 CAMKK2 PAG1 APOC3 NUP50 A1BG NT5C1A NT5C3B SAPCD2 GALT RGPD1 CLEC1B LRRC25 MAP3K6 SNX5 RPRM GUSB SAMM50 CNGA1 TPP2 OR10A5 AVL9 YIF1B TXNRD3 GPD1 NMNAT2 AMACR NASP TRIP11 ARHGEF10 SKI SMC1B FAH KRT1 ATG12 IRX3 KCNG2 GM2A SIK3 SERPINB9 VPS53 NCAN ZNF45 C12orf43 C5orf46 S100A9 KCNJ15 MLKL TAF1B WNT3 KCNK16 ZNF510 L1TD1 ZNF596 SH2B1 LDAH SERPING1 ARHGAP27 PGA3 CCSER2 QDPR KDM1B

Column: EMS137094-supplement-Supplementary_Tables.xlsx-ST10-probe_gene
Genes (1111): PRDX6 LYPD2 FAM43A JAKMIP3 H2BC5 PCNX4 G6PC1 FXN ME3 NEK6 BRIP1 USP7 MCM8 PPP2R3A OR2F2 MRS2 ZNF708 ATP6V1D SERTAD1 UBE3C KLRC3 SLC36A4 NPIPB9 EBLN2 KIF16B INCENP TLK1 MEOX1 EFS FAM89A TP53I3 KDM4B B3GLCT NTRK3 ARID3A NRG1 RYBP SLC41A2 SPAG1 TNFRSF10B SIPA1 MGMT MMRN1 AS3MT AP3B1 IFI27L2 CMC1 SLC29A2 ERCC6L2 SURF1 TSC22D2 C1RL CD36 KLKB1 EFHB AKR1C2 BTN3A2 DOCK7 SRGAP2B SNX14 FNBP1 DRAXIN TATDN2 ACIN1 SEMA4G THEM6 IL7 JAKMIP2 ASIC2 DYRK2 MEGF9 RAB6B SRPRB CHCHD2 SCGB3A2 MTF2 MRPL43 PCDHGA5 FHIT MSH3 WIPF1 BANK1 DNAAF4 NBPF15 CTAGE1 HLA-DPB1 SETD9 PRKAR2B PIM1 NUP107 RPL7L1 PPP1R13B HPS1 EML1 SPI1 TTC21B GM2A WSCD2 SI MIF4GD TET1 FDFT1 GPATCH2L RPS6KA2 PDZD4 RBM46 TRIOBP ZBTB25 ZNF281 TTC39B NHSL2 SH3GL3 LARGE1 PPP1R2B KIAA1671 SMARCE1 MAOA PLOD1 PI16 SLC43A2 GPD1 VSTM1 CDC123 HIBCH SYF2 RNF213 PRPF40B ISLR2 PPIH DENND2B EN1 CEP104 TINCR IL11RA MED16 SPTBN4 TMEM245 NBPF3 UNC79 TMPRSS12 CORO1C VASP C19orf33 CTSH GP6 TNF TMEM171 FPR2 CD34 EPHB6 TMPRSS9 DNAH2 NMT2 WNT6 HLA-DMB TCFL5 IGDCC3 SLC15A1 KYNU PVALB LRRC1 BTN3A3 MRPL21 A4GALT TPRG1L COL5A2 PTDSS1 ZG16B PTER CD8B LHX3 CFAP20 APOL3 CDH11 PELO DOCK5 COPS3 GNB1L RAI1 PIGM GTF2F2 RTKN2 NOMO2 ENTPD1 CDC42SE1 ICE2 CITED4 LGALS2 NAA60 AMFR NFE2L1 C9orf72 SRRM3 ATP8B4 HYAL3 MEIOC ACRV1 CARD9 CRYAA TMEM259 XYLT1 PAQR6 TMX4 PTTG1IP VPS26C SLC22A16 CD93 HOXC8 PXDC1 SUPT3H ZNF30 MRPL17 FANCD2OS LINS1 ASGR2 S100Z GBP3 IQGAP2 CEP85L GGCX KLC4 FAM174A SLC4A5 TEK MICAL2 RSRC1 NOS3 TMPRSS3 TRPC3 KRTAP1-1 ARID5B HUNK SGMS2 CCSER2 IGFBP3 POLR1H GCNT2 KANSL1 IMPA1 B3GAT2 SHANK1 SERPINB6 GPATCH4 CTNNA3 FAM178B AGBL1 ARHGAP19 NSL1 PYGB ACCSL CMTM7 EPB42 KATNAL1 AP3S1 ELF3 GFM1 BTN2A2 PPP2CB TRERF1 ZMIZ2 PRPF8 FHL2 MARCO HLA-DRB1 DENND5A SKAP2 CST7 IRAK1BP1 PLCH2 GDPD3 HOXA5 KNDC1 KRTAP6-1 WARS1 BARX2 PF4V1 ARL3 GPR155 PRPF19 YPEL5 HLA-DQA1 EVI2A RPL36AL ITIH4 MYOM1 CD86 ZNF266 PTK2B RPL12 CACNA1E TBC1D9B PPP1R26 HELZ2 TSPAN3 MVB12B NOP10 ATP2A1 RALY SFRP4 CPLX2 C3orf22 AK4 IRX5 GFOD1 ZNF239 CLEC4C TESK2 MED23 AASDH TOMM34 KDM1B IL4R ST3GAL3 AMY1B KCNJ14 KCNJ15 EMILIN2 FHAD1 MMP21 INPP5E UTP15 GON4L CABLES2 CLEC2B BMP8A AKAP10 SGF29 GNA12 VAMP1 CALHM6 ATXN1 CTNNB1 NPRL3 ZBTB20 RHPN1 GGT7 RTN4 OR10J1 CNTNAP2 MYO15B ETHE1 LRMDA PKNOX1 VWC2L ITLN1 RTN4RL2 UBFD1 COL5A3 SLC35F5 PIEZO2 RPP25L TAF1C PROK2 GOLGA3 NDST1 METTL9 PGP CPEB4 ADAMTS8 IFITM3 CCM2 USP39 FRMPD2 DHX57 CCDC32 PPP6R3 KCNQ1 PRKCSH TP63 COLGALT2 WIPI2 VCF2 CPVL ZHX2 UQCC1 BAZ2B LDHA ARHGEF10 S100A12 C9orf78 IGLL1 PLXDC1 PDE7A MTPAP EPHA4 FRAT1 COL13A1 TDRD10 ERICH1 SCAF11 INTS6 ZBTB35 ADORA3 ABHD15 KMT2A TNPO3 ZNF611 PASD1 SETX XPNPEP1 LHFPL3 DEK TRIM15 CATSPERB ARRDC5 RNGTT XBP1 TRMT112 CASTOR1 ACACA SMUG1 SLC22A10 RXFP4 FIS1 ACAN SH3YL1 ARNT2 EGLN3 RPS17 DNAJB5 GCN1 ERAP1 CHLSN METTL27 PLIN2 ALDH6A1 ODF2L CAMSAP3 PRDM2 RARG MTSS2 FAS PLB1 PELP1 ARHGEF4 POLR3K C12orf43 HAL KIF1B RUFY1 HLA-DMA CAVIN3 BUD13 ZNF589 SSR3 NMT1 KDELR2 NSUN4 RUBCN CCDC9B DSN1 RGS6 RBFOX2 PRR23E APPL2 PGM5 N4BP1 ATXN7L2 PRMT6 CDH13 TRIM54 ISX THRA SMCO3 ACBD5 OSTM1 PLXND1 IRAG1 MYPN DST ERBB3 TUBA1C ISOC1 PAM STRADB BPGM SNED1 VWF BFSP1 EGLN2 LPAR6 DEPDC7 TUBB2A VAPA ACYP2 SORT1 ZNF320 PATE2 NSMCE1 KRIT1 SFT2D1 SHPK TBCK MRTFA LNPEP MAP3K13 TEX101 KCNH1 PRB4 CDK5RAP2 RCC2 ZSCAN21 ARMC8 TIMM10 DCAF8 MAP3K6 HLA-A ORC1 CALD1 CCDC125 SYNJ2 FEZ2 OR8B12 KAZN PHAF1 DENND3 SPATA19 MPP2 ZBTB7C MYO9B RALGPS1 TIAM1 RHOT2 TMEM247 AFAP1 PIK3R3 ZNF775 PSPH NGRN MYLK SYPL2 VAMP3 RTP1 POLR1A TRIM4 NRBP1 GYPB VNN2 TAF1B ORMDL3 ECE1 COPZ1 SH2B3 TACC2 MGP PHC1 WASF3 CLTB CAPG ADCY9 TSBP1 HBG2 MED29 RPL9 RHCE TAMM41 USP37 CRY2 PIGN PASK VAMP4 NFE2 KIF3B WDR81 MAF CCDC157 TFIP11 SLPI ZNF460 BIN3 NCAN MACO1 SIGMAR1 SPNS3 ASGR1 CARHSP1 FSIP1 HOMER2 ADK SLC25A16 ATP9A BANP SEC31B RORB KLHL10 FCF1 PPP1R16A HEATR6 NRSN2 QSOX2 PATJ PLEKHA4 EPHX2 STXBP5L CD248 C4orf33 STAT6 DCXR RXFP1 ERO1A NCR2 PPFIBP2 DGLUCY PRX MAJIN SERP1 ANKRD52 PUS7 SNIP1 QTGAL ISG20 MCM10 SEC31A TK2 ANKRD28 CATSPERD NOSTRIN CEP112 CAB39 CCDC27 ZFPM1 PRICKLE1 OTOL1 TTC36 FST BRWD1 MAN2C1 TLN2 EFCAB6 ZFP37 MPP3 SRD5A1 GOLM1 TTC32 CHCHD6 UBAC2 ZNF616 NLRP6 SMYD3 KCNK5 TCEA3 ADARB1 ROGDI RFWD3 ARL16 TMEM132B SLC7A1 EZH1 ELP5 AVL9 HRK TFEC GALK2 INPP4A TERF2IP TECPR1 COL6A5 MADD SIGLEC7 RASGRF1 WDR11 CDKN1C DPY19L1 ADAT1 SOAT1 PKD2 ELK4 URB1 CIZ1 POMC PAG1 P2RX1 ADPRHL1 NSUN5 LDAH EZH2 SIK1 ACER2 ZNF641 ZNF586 CYP2B6 COMTD1 CTSS NFASC NCAPG2 ZNF16 BET1L RGS17 LAMA5 DKK3 B3GALT4 CRACR2B CPQ COMMD5 BCL7A SNX5 DNAJC25-GNG10 CAMKK2 GALT RRP12 SF3A3 CLEC2A MLF2 MAD2L1BP PSMD11 ANAPC1 PSMD2 STAMBPL1 ZFHX3 TRIM46 TMEM254 CELA2B ZNF107 UBE2D3 CLDN9 HPCAL4 SLC37A3 SFXN4 GALNT15 FAM53A AGO2 SPICE1 PSMB5 PRKCB CARS1 CCL3L3 PRR18 ALDH7A1 PDCD2 AXIN2 ASPG PLGLB1 BMPR2 IRF2BPL CAMK2G GPR61 IL37 SP2 LEMD1 ITGAM HIGD1B BSPRY SLC25A29 CCL3L1 FAM120A CDH23 HEXB MRPS27 NUP54 HBG1 MAP1LC3B2 ANK3 ATP6V0D1 CUX1 PCDHA10 IDO2 DDX50 ZNRF2 RAPGEF2 IL32 NANOS1 PTGES2 RABEP1 ARHGEF35 WLS IGSF9 TCP1 MBP GRPEL2 C7orf25 DHRS12 RBM6 SNX29 RNF32 ATP5MK MUCL1 RIMS3 LOXL2 MAP4K2 IL27 IRGQ EFCAB5 AK5 NT5C3A MEGF11 CYP26B1 WDR48 ADGRE2 TNNC2 LRRC25 FLYWCH2 TPRA1 CES5A MED4 KIF18A RGPD2 CBLN1 GLMP KLRB1 CRCT1 ARNT ABCA12 SLC9A5 EPSTI1 PIANP ANXA6 LRP2 PNPLA2 C1QTNF3 RASAL2 AHCY HTATIP2 CAV2 SUN2 MASP2 HDHD3 SRXN1 HSPG2 DUSP22 TEX15 SLC5A5 CD96 ABAT DNAJC6 GIMAP8 FBXL5 MICAL3 XRN2 DGCR6L CYB561D1 MINK1 BAMBI IPO8 ENO4 PHF21B SFTPC QRICH2 CPED1 RDH13 TAOK1 LILRB4 SMAD5 ATP6V1E2 RGS22 RPL8 GPC6 SPP1 PITRM1 CCDC148 TCF20 CIBAR2 PRRC2A CLEC1B EXOSC6 ENTHD1 ASCL2 PIGU RTN1 NOTCH2 NCOA6 CFAP144 PKIA NTAQ1 PPA1 ADISSP DAAM1 PTCH1 PPM1F BRD7 RREB1 CDHR5 CD6 CTNNA1 RPS6KA5 TMED6 SEMA6D RXRA HEBP1 LIAT1 NFE2L3 MACROD1 DLG2 VPS41 MIEF1 SPATA6L CCT8 ARHGAP24 NICN1 STOML1 HOXB2 MXRA7 FTO DBNDD1 SLC35A5 ZNF500 NAALADL1 CACNA1A CWC25 AKTIP NPEPL1 NECTIN2 HSD17B12 KLRF2 KRT1 NEDD1 DNASE2 PRKD1 WDR18 PSG7 TIAM2 RABL3 C5 C2CD2 SLC34A1 UVSSA MED22 PIK3CG PLCB4 LRRC37B MPRIP CTSK WFDC1 STX2 CAMLG PPP2R3C ZNF324 COL11A2 KIAA1191 VPS13C SDCBP2 NID2 ITGBL1 KMT2D RCAN2 CNOT1 AGO3 EXD3 CSN1S1 RGPD8 UCK2 ST6GALNAC6 POGLUT3 IMMP2L SLC39A3 VWDE TMEM176B FRAT2 MYO3B TRMO RPS13 BMAL1 BBOX1 RORA NFXL1 SGO2 UBAC1 HIP1 ZFYVE9 OR8B2 UBA7 MS4A6A TSR1 SLC35F3 ADGRA1 PKP1 MYBPH LYPD5 MTHFD2L DGKQ NDUFA12 FNDC3B ELOB ABTB3 HERC2 PGPEP1L THEM4 ESR2 GFRA2 TTN SYNE2 HFM1 NUDT2 HOXB1 EYA2 OSBPL1A HTR1A STAG3 TUBGCP3 DNAI4 CLDN5 MUC20 PSG11 GRHPR ISYNA1 TGIF1 GLB1L ANKRD9 ATF7IP2 ANXA4 HMGN4 RAB38 ZFAND6 CACNG2 RIMS4 USP53 SLC18B1 UGDH INTS4 KIF6 RAPGEF1 ARSA DLG1 NKX2-6 CALU BCL2L1 MAP4K4 CDC42SE2 RRP7A RPS5 TPGS2 ZNF311 TRIT1 AHI1 NXN PUS10 FCRL3 TJP3 CIDEC DAB1 DLL1 LAPTM4B SHOX2 SND1 PGLYRP4 DEPDC4 ANXA11 BIN1 RAC1 ATP7B RIPOR2 ST6GALNAC2 TMEM179 KIFC2 RPS18 BTNL8 TAC1 SLC24A4 OCIAD2 KIF13B WDR75 SPSB4 PPP1R8 EXOSC7 RPS9 VAX2 LGSN RUNX1T1 FBN2 DNAH14 EFEMP1 RPRM SNX16 SF1 NSFL1C FOXJ2 CKAP4 POC1B-GALNT4 COL18A1 CEBPB CCR3 TLR1 ANKFN1 CFB COQ8B SLC7A8 DHX32 TRAPPC6B GSTA3 DPF3 PPP3R1 LCLAT1 PRMT5 GATM DEFB103A ZSCAN9 EXT2 LIPA PRKCZ ZBTB43 MGST2 CC2D1B NBPF14 ARFIP1 CMTM4 RGS10 MDGA1 CD300C PCED1B TDP2 GSDMB BRINP2 ZNF431 SLC25A37 POU2F1 FAM167A ADSS2 CHRNB3 OXLD1 CIT LRRC53 PEX39

Column: EMS137094-supplement-Supplementary_Tables.xlsx-ST12-eQTM_Gene
Genes (67): CRELD1 RASIP1 ALOX15 CBLN3 FCGR3B POMC ASCL2 DPYSL4 HRK PNLDC1 MRI1 GZMK LAIR2 RRP7A IFIT1 HOXA5 SP140 IFIT2 GRINA MAD1L1 COL18A1 CPT1B LY6E CELSR3 DLK1 DAPK2 PER3 CLIC3 CD8A EPSTI1 GTSF1 SH3PXD2A ZFP37 BACE2 FBXO2 PHGDH CD151 MX1 NCALD PLCH2 SCD PTPRN2 IFITM3 PF4V1 TSPYL5 DGAT1 NLRP2 IFIT5 STAT1 IFIT3 CYB5D1 RAB34 ALPK2 DDX43 CAT SLC1A7 CFD NPDC1 CES1 CLC GSTM1 MAP3K6 DHRS12 GSTM2 TRIM69 CRIP2 CLEC11A

Column: EMS137094-supplement-Supplementary_Tables.xlsx-ST15-Sentinel_SNP_nearest_gene; EMS137094-supplement-Supplementary_Tables.xlsx-ST15-Selected_SNP_nearest_gene
Genes (230): NANOS1 FBP2 CDK10 ZNF570 THAP4 NLRC5 SLC16A3 ZNF333 ZFP30 LMF1 DENND1C CRISPLD2 ZFP57 LAT LYPD5 MOV10L1 CCDC57 JAG2 DRG2 PKP3 ZFP1 MTX1 PBLD PCNT RANGAP1 ABHD6 ZNF547 CDCA4 ZNF286A ZNF140 RHOT1 SENP7 ZNF623 ALKAL2 MFSD6 PAXX MTERF4 PSORS1C1 NPLOC4 TARS3 LRRC14 SALL4 ERICH1 RCBTB1 MTG1 CLCN7 PTDSS2 YJU2B COL18A1 CEP85 INTS1 ZNF468 GABARAPL1 TRAPPC10 ZNF577 ZDHHC8 CCDC32 SPIRE2 MAPK8IP3 NFKBIE VENTX RSRC1 ZKSCAN7 ZNF749 TRAF2 MMP15 MYOM2 CYTH3 TANGO2 AXIN2 SLC25A1 NOA1 ZNF738 CTCF MYT1L ATP9A WRAP73 CDH3 EHMT1 ZFAND2A ZNF45 BRMS1 PRDM11 ZNF37A KCNG2 KASH5 ZP3 KCNAB2 IQCH SLC18B1 OSBPL5 SYNGR1 RPH3AL ZNF169 STXBP4 ZNF471 B4GALT1 PARP10 SSU72 NCAPG2 EEF1D ZNF846 ZNF764 ZNF676 CROCC HELZ2 PCGF3 ANKRD11 GPC1 BRF1 ZNF544 C20orf203 JPH3 THOP1 ZNF441 PHOSPHO1 SERPINB6 TBX6 INTS4 TRIM21 TSPAN33 ZNF383 ALG12 ZNF573 LIMK2 SETMAR CDC16 DGKQ IP6K1 BRD1 RDH13 ZNF75A MZF1 ZNF585B DHRS4L2 GOLGA3 AHRR CHLSN ZNF418 TDRP ZNF398 KNDC1 DNAH7 MGA ZNF212 CPLX1 AK8 SLC41A3 ZNF569 RPS20 GAK COL5A3 HIF1AN CHD7 ZNF266 GPR35 ZNF783 ZNF85 DGCR8 HLA-F METRNL WDR27 POFUT3 SLC27A5 HEMK2 BMAL1 MEIOB PLCB3 SPATC1L ZNF485 GLI4 ALKBH4 ELAC2 BLVRA LDLRAP1 NFKB1 INCENP GPAA1 ZNF100 ZNF429 DRC4 ZFP90 KLHDC4 ZKSCAN4 ZNF793 TPST2 TACC3 COX19 ZNF8 ZNF184 DECR2 CTDP1 BCS1L ZNF543 CYB5A RGS3 HSF2 CHFR GLB1 ZNF626 HSF1 CEP170B MAD1L1 ZNF419 LMNB2 CST8 ALOX5AP FOSL1 CDH2 MKI67 ZFP41 ZNF621 PPP1R36 ZNF778 ZNF605 BAIAP2 PLEKHG4B ALG10 UBTFL1 SNX8 UVSSA ZNF347 GALNT9 CFAP46 ZNF566 BPHL MAP4 SLC9D1 KDM5B BRSK2

Column: EMS137094-supplement-Supplementary_Tables.xlsx-ST15-Sentinel_CpG_nearest_gene
Genes (360): MRPS18A CYTH3 CDS1 PCDH9 ZNF875 PMVK UNC5CL RPRD2 LMO1 SOX13 CYSTM1 RNF216 LSM12 DAP TMCO6 KIF5C SEMA4C DNAJC21 CATSPER4 NECTIN4 EIF4G3 TOX CC2D2A CRAMP1 GEMIN5 LRRC4B RASGEF1C RXRB S100A4 COL11A2 TNRC6C DCK SYNPO2 GPSM1 FAM120B PHLDA2 PCYOX1L INSR GSC2 SNX22 GMFB ZNF256 QRICH2 LAT SLC25A25 PDE9A TCP11L1 TONSL RND2 PNN SRF RNF182 PHOSPHO1 RGMA KDM2B COIL RPP21 CETP FAM131B TPD52L1 RACK1 FAM131A SPATC1 S100A5 RGS2 CDK19 TMC8 CRYL1 PNPLA3 TTC7B ZBTB4 CLTCL1 ERP27 ATG4B CRTAP MAML2 AQP6 TNFRSF1B GPR4 ADGRB1 NAXE TOMM40L VDAC2 NPM2 CXCR5 BRAT1 TM4SF19 NXPH4 EFNA3 CEACAM4 UST APEH ANXA7 ATG4D DISP2 LIN54 ZNF575 ARNT GNAI2 EDC3 ZNHIT3 ANO8 INPP5A ZNF512 THBS1 CPSF3 SPRYD7 NTN1 TRIM35 PIK3R6 ARHGAP24 GPX1 NEURL1 GABARAP ZNF300 SIRT1 NABP2 KCNH3 POLE ROR1 PEX16 SMC1B MCL1 PELI2 ERLIN2 MSX1 TARM1 MGMT CDCA4 REEP3 PRSS23 PDE4DIP C3AR1 POMT2 ACTN1 CHN1 PDZD8 STK35 DNHD1 MARCKS RBSN DAPK2 CARNS1 ADAMTS10 SH3PXD2B CD63 LAMB4 LARP1B USP2 INTS6 DHRS13 GNAS CD81 CUX1 GATAD2B SGK3 SLC39A11 ACRBP CALHM3 CXXC5 RSBN1L NEUROG1 COX7C N4BP3 ABHD16A PI4KB HP1BP3 SCOC PTPRA CHD4 IGDCC4 TRIM24 USP25 MBD3 ROR2 MCF2L BST1 CDH13 TNXB RAD54L2 ZNF212 ACBD5 FHOD1 SHANK1 WDR77 ZSWIM4 ZNF132 SH3RF2 PRKAR1B ZNF397 SLC22A15 SART1 NT5DC3 VRTN JADE2 CLYBL DNAJB13 BLCAP KCNS1 TOM1 ALAS1 RAB35 TPBG ANKRD9 NIBAN3 DDX21 KIFC1 ZNF740 C1S SEC14L1 NEURL3 TRIM26 RNF34 RTKN2 MYPOP SSBP3 SMARCAL1 CACNA1C ACOX3 AGPAT2 C7orf25 TMEM37 PABPC1L PIK3CD DMXL1 FLT3LG CORIN NXN ZNF274 LRRC8D RPTN ADAMTSL5 CASZ1 PGLYRP2 PI4K2B SBF1 CELF2 ZFAND4 CTNNA1 MATK VHL PLAUR FAM20B ABHD3 STAMBP FKRP ELMO1 RUVBL2 SIGIRR MED15 TIGIT THUMPD1 FBRSL1 SLC6A3 MCUR1 MAP3K13 PHAF1 FIP1L1 ZNF766 SEZ6L CX3CL1 SH3PXD2A ANKRD17 LRG1 PPFIA1 BMP2K CREB5 GINS1 FAM81B NFATC1 GIPC1 HHAT CAPN1 HIP1 ZNF473 FARP1 NBEAL2 ATP6V0D1 PRRC2A EMILIN3 ZBTB48 ZSCAN1 DIP2C NSL1 MSRB2 PFDN1 ZBTB42 LRRFIP2 TM7SF3 ZSCAN2 MMP14 ZNF181 SLC38A3 YWHAQ FRS3 CHFR CENPA RARG AHR CASP9 GNPNAT1 PTPRCAP AHNAK2 MRE11 HNRNPF MRPS22 SLITRK5 SKOR1 LMCD1 PRDM8 ATP6V0A1 MMP28 GANAB AP1G2 SOX12 RYR1 LOXL3 RCBTB1 EPN2 HLA-F YPEL5 MAP2K2 SCN8A GPR157 CHUK VWA5B2 CFAP410 RIN3 FBXO5 RANBP9 HOATZ PPY KPNA4 NXPH2 GNG4 ANKRD33B UBL5 RUNX3 ST3GAL6 TRPM4 EXOC3L4 SIRT2 GPATCH2L EHMT2 BRF2 CTC1 TRIM47 ST3GAL1 ERCC6 B4GALT7 MAPRE3 FGF8 RCC2 DSC3 LPCAT1 TUBA1B CPNE2 ARHGAP27 JAZF1 HMGXB4
